Gene lists read by software from the paper's tables and supplementary files (Rummagene). Names were converted to human gene symbols, whatever the organism studied; row order is not kept.

Genes (6): MSH5, C6orf47, PRB3, BAG6, GPANK1, CLIC1
Column: 13104_2020_5270_MOESM1_ESM.docx-0-Code; 13104_2020_Article_5270.nxml--Code
Caption: were commercially available in retail pharmacies in Riyadh, Saudi Arabia during the period December 20**1**  Additional file 1: Table S1: Label information of a reference and seven generic enteric-coated 50 mg diclofenac sodium tablet formulations available on the Saudi market

Paper: PMC7491129
